Paper: PMC12800213
Gene lists read by software from the paper's tables and supplementary files (Rummagene). Names were converted to human gene symbols, whatever the organism studied; row order is not kept.

Column: 41746_2025_2217_MOESM1_ESM.pdf-1-Clinician; 41746_2025_2217_MOESM1_ESM.pdf-2-Clinician
Genes (6): C2, C3, C4A, C5, C6, ID1
